Paper: PMC10999458
Gene lists read by software from the paper's tables and supplementary files (Rummagene). Names were converted to human gene symbols, whatever the organism studied; row order is not kept.

Column: 41392_2024_Article_1801.nxml-Table_1-GSDM_family
Genes (6): PJVK, GSDME, GSDMC, GSDMA, GSDMB, GSDMD
